Gene lists read by software from the paper's tables and supplementary files (Rummagene). Names were converted to human gene symbols, whatever the organism studied; row order is not kept.

Genes (11): RBM20, DSP, PLN, DES, FLNC, SCN5A, LMNA, TMEM43, DSC2, DSG2, TTN
Column: main.nxml--Gene
Caption: higher risk of SCD.1 Several genes are associated with particularly arrhythmogenic forms of DCM5 (**Table 1**)  Dilated cardiomyopathy genes associated with predilection for ventricular arrhythmias and sudden cardiac deathLMNASCN5AFLNCRBM20TTNDESPLNTMEM43DSPDSG2DSC2

Paper: PMC7424303
